Paper: PMC10597759
Gene lists read by software from the paper's tables and supplementary files (Rummagene). Names were converted to human gene symbols, whatever the organism studied; row order is not kept.

Column: mmc1.docx-3-NO
Caption: Multimedia component 1
Genes (19): RPS5 RPS25 RPS27 RPS16 RPS21 RPS26 RPS28 RPS15 HTR1E RPS17 RPS13 RPS23 RPS18 RPS29 RPS20 RPS24 RPS19 PSMD1 FAU
